Paper: PMC12078870
Gene lists read by software from the paper's tables and supplementary files (Rummagene). Names were converted to human gene symbols, whatever the organism studied; row order is not kept.

Column: BJH-206-1297.nxml-TABLE_2-Gene
Genes (6): CASP3 DUSP1 IFITM1 MYC PSEN1 UCHL1
